Source: Rummagene, which extracts columns of genes from supplementary tables. Genes are given as human symbols even where the study used another organism, and not in the table's order.

Genes (345): ABL2, ACTBL2, ADAMTS1, ADGRF1, ADH1C, ADRB2, AIM2, AKR1B10, ALDH3A1, AMTN, ANKRD1, ANTXR2, ANXA10, APOD, AREG, ARG2, ARHGAP29, ARV1, ASPM, ATF3, ATF7IP2, AURKA, BEND7, BIRC3, BLZF1, BMP2, BNIP3, C1R, C1S, C3AR1, C8orf88, CA2, CALB2, CASP14, CASTOR2, CCDC30, CCDC80, CCL26, CCL3L3, CCN1, CCN2, CCNB1, CCNB2, CD274, CDCA7, CDH11, CDKN3, CEACAM1, CELA3A, CENPA, CENPF, CHAC1, CITED2, CITED4, CLDN1, CLEC7A, CLTRN, CMPK2, CPT1A, CREB5, CSF2, CSGALNACT2, CSRNP1, CUTC, CXCL10, CXCL11, CXCL14, CXCL8, CYP1A1, CYP1B1, CYP2J2, DAPP1, DDIT3, DDX60L, DEPDC1, DEPDC1B, DHRS3, DHX58, DLGAP5, DPH6, DPPA2, DUSP1, DUSP10, DUSP4, DUSP5, DUSP6, EDIL3, EDN1, EID3, ELF3, EMP3, ENO2, EPB41L1, EREG, ERMP1, ERN1, ERRFI1, ETS1, ETV7, EVA1C, EVI2B, FBXO39, FCRLA, FHOD3, FLG, FN1, FOLR3, FRMD5, FST, FYB1, GADD45A, GADD45B, GAST, GBP1, GBP5, GCNT4, GDF15, GPSM2, H1-1, H1-2, H1-5, H2AC13, H2AC4, H2AC8, H2BC13, H3C8, H4C4, HBEGF, HDAC9, HELZ2, HEPHL1, HERC6, HKDC1, HMMR, HMOX1, HOXA2, HSH2D, IFI27, IFI35, IFI44L, IFI6, IFIH1, IFIT1, IFIT2, IFIT3, IFIT5, IFITM1, IFITM2, IFNL2, IGFL1, IL24, IL2RG, IL33R, IL36B, IL7R, INHBA, INSL4, IRF7, ISG15, ITGA5, JUN, KCTD11, KDM7A, KIAA1671, KIF20A, KLF6, KLHDC7B, KLK6, KRT1, KRT10, KRT13, KRT14, KRT34, KRT4, KRT6B, KRT75, KRTAP10-3, KRTAP2-3, L1CAM, LAMP3, LCE1F, LCE3E, LGALS9B, LOX, LOXL4, LPXN, LURAP1L, MAD1L1, MAF, MFAP5, MICAL2, MMP9, MPHOSPH9, MPPED2, MX1, MX2, MXD1, MXRA5, MYD88, NAPA, NCF2, NCR3LG1, NEK2, NFKBIZ, NLRP10, NMU, NOCT, NT5C3A, NT5E, NTSR1, NUCKS1, NUDT3, NUP210, NUPR1, OAS1, OAS2, OAS3, OPTN, OR10G7, OR1F1, OR2T4, OR4D11, P2RY2, PAG1, PARP12, PARP9, PARPBP, PBK, PDCD1LG2, PDZD2, PHKB, PI3, PLAAT2, PLAUR, PLEKHM1, PLK1, PLK3, PML, POU2AF3, PPM1K, PPP1R15A, PPP2R5B, PRDM1, PRKAR2B, PSORS1C1, PTGES, PTGS2, PTPRS, QSOX1, RARB, RASGRP3, RBCK1, RBM11, RIGI, RNASE3, RNASE7, RND3, RNF144B, ROS1, RSAD2, RTP4, RUMY3, RUMY4, SACK1D, SAMD12, SAMD4A, SAMD9L, SAMHD1, SAT1, SCNN1A, SEMA5A, SEMA7A, SERPINB10, SERPINB13, SERPINB2, SERPINB8, SERPINE1, SERPINE2, SESN2, SHFL, SLAMF9, SLC16A14, SLC25A30, SLC27A2, SLC2A3, SLC31A2, SLC38A4, SLC9B1, SLITRK6, SOX2, SOX9, SP100, SP110, SP140, SP8, SPINK1, SPRR1B, SPRY4, STARD5, STAT1, STAT2, STC1, STC2, SULT1E1, TAF9B, TAP1, TDRD7, TENT5A, TGM2, THBS1, THEMIS2, TJP3, TLL2, TMEM140, TMEM40, TMEM45A, TMEM95, TMT1A, TNFAIP3, TNIP3, TP53INP1, TRAF1, TRANK1, TREM1, TRIM21, TRIM22, TRIM38, TRIM5, TRIML2, TRPV3, TSPAN15, TUBD1, TXNIP, UBA7, UBE2L6, USP17L5, USP18, VEGFA, VEGFC, VSIG1, WDR17, XAF1, XDH, ZFP36, ZNF735
Column: PIN-69-135-s003.docx-0-Gene_symbol
Caption: Table S1. The gene expression profile of up‐regulated and down‐regulated genes in co‐cultured TE‐8 and TE‐9 ESCC cell lines that demonstrated a ratio ≥ 2.0 or ≤0.5 difference  Click here for additional data file

Paper: PMC6850125
